Paper: PMC10082811
Gene lists read by software from the paper's tables and supplementary files (Rummagene). Names were converted to human gene symbols, whatever the organism studied; row order is not kept.

Column: 41398_2023_2418_MOESM7_ESM.xlsx-GabaGlu_Schiz-Unnamed_0; 41398_2023_2418_MOESM7_ESM.xlsx-GabaGlu_BP-Unnamed_0
Caption: Table S6
Genes (93): MAPK1, TFRC, GRIN2B, IPO8, GPHN, PVALB, GRIN2A, SLC6A12, ADORA2A, GNAI1, GRIA2, GRM3, SLC17A7, CDK5R1, SST, SLC1A3, GABRB3, AQP4, PGK1, CACNA1B, GRM8, GRIK1, GRM1, GABRA2, GABRE, GABRA6, GUSB, SLC38A1, GRIN2C, GABRD, GRIN1, GNAQ, GRM2, SLC1A1, HOMER1, SLC6A1, GABRA5, BDNF, GABRG1, HOMER2, CALB1, GRIA3, S100B, ACTB, UBC, GRM4, HMBS, GRIA4, GRM5, GRIK4, SRR, PHGDH, SLC1A6, GABBR2, ALDH5A1, HPRT1, GABBR1, GABRG3, CACNA1A, ITPR1, GABRA4, SHANK2, SLC7A11, GLUL, ADORA1, GABRR2, GRIK2, B2M, GFAP, ADCY7, GRIK5, ABAT, P2RX7, SLC6A13, NSF, SLC6A11, SLC17A6, SLC1A2, GAD1, GLS, GRIA1, GABRB1, GABRG2, GJA1, SLC17A8, GABRA1, RPLP0, GABRQ, DLG4, GRM7, SLC32A1, TBP, SNCA

Column: 41398_2023_2418_MOESM7_ESM.xlsx-DA5HT_Schiz-Unnamed_0; 41398_2023_2418_MOESM7_ESM.xlsx-DA5HT_BP-Unnamed_0
Caption: Table S6
Genes (46): DRD5, HTR3A, HTR1E, TFRC, HTR4, GAPDH, SLC18A2, DRD4, SLC6A4, HTR1D, HTR6, MAOB, HTR1B, DRD1, ADRB2, DDC, POLR2A, HTR5A, B2M, RAB7A, COMT, DBH, HTR2A, PSMC4, CASC3, GUSB, HTR2C, MAOA, PUM1, EMC7, HTR1F, GADD45A, HTR3B, PPIA, DRD3, YWHAZ, DRD2, HTR7, TH, HPRT1, GPI, IPO8, HTR1A, ADRB1, HTR2B, REEP5

Column: 41398_2023_2418_MOESM8_ESM.xlsx-qPCRGenes_WPreviousEffects-Gene_Symbol
Caption: published results from previous BA10 microarray studies of BP and SCHIZ [20–24] (Supplementary Table **S7**)  Table S7
Genes (18): CASC3, GRM4, DRD5, PPIA, GRIK5, HTR1B, TFRC, HTR2C, SLC6A12, CACNA1A, GRM1, GRIK1, SRR, AQP4, ADORA2A, GABRA2, BDNF, B2M

Column: 41398_2023_2418_MOESM8_ESM.xlsx-GenesWMultiplePreviousEffects-Gene_Symbol
Caption: published results from previous BA10 microarray studies of BP and SCHIZ [20–24] (Supplementary Table **S7**)  Table S7
Genes (40): SPR, TCEAL9, SAP30, CEBPD, DEK, PDLIM5, NUCB2, CAPNS1, GPR45, AQP4, ZCCHC17, IFI16, OR52D1, VBP1, PAPOLA, SMPD3, HTR2C, SPARC, ARHGEF6, ABHD1, AHSG, OPA1, COL16A1, ACTR3, TNIP2, IPO7, GULP1, PRP4K, DRG1, KLHL14, MTARC2, KLK13, LEFTY1, MYT1, TAF6L, SLC30A9, ANXA5, COX16, APC, LIM2

Column: 41398_2023_2418_MOESM6_ESM.xlsx-AllTargetGenes_AllVar-Unnamed_0; 41398_2023_2418_MOESM6_ESM.xlsx-Simplified_JustDiagnosis_Sorted-Unnamed_0
Caption: the effect of diagnosis on the expression of 111 neurotransmission-related target genes (Supplementary Table **S5**)  Table S5
Genes (111): GABRA5, DBH, ALDH5A1, SLC6A4, GNAI1, GABBR2, SLC17A8, SLC17A6, SLC38A1, HTR1A, GRIA3, DRD4, HTR5A, SRR, COMT, GRIA2, GABRA4, HTR2B, GABRD, CALB1, GABRB1, ABAT, SLC17A7, ADRB1, GABRB3, HTR7, GABRE, DDC, HTR4, AQP4, GRM4, DLG4, GLUL, GRIN2B, GABRG1, GRM5, GJA1, CACNA1B, GRM8, GABRA6, GRIN1, GABRG2, SLC1A1, SLC6A1, HTR6, GABRQ, GRM7, SLC1A6, HTR1B, GRIK2, SLC6A11, SLC1A3, SLC6A13, GRM1, HOMER2, S100B, SST, GABRA2, ADORA1, DRD5, GLS, SHANK2, MAOB, HTR1E, GFAP, GNAQ, DRD1, GRM3, ADCY7, NSF, GPHN, SLC18A2, TH, ADORA2A, GRM2, GABRR2, GABRG3, HTR2C, PVALB, GRIA1, HOMER1, GRIK4, P2RX7, CDK5R1, GRIN2C, BDNF, SNCA, GAD1, MAOA, DRD3, PHGDH, GRIK1, GABBR1, GABRA1, SLC1A2, ITPR1, GRIK5, MAPK1, DRD2, HTR3A, SLC32A1, GRIN2A, SLC7A11, CACNA1A, GRIA4, SLC6A12, HTR2A, HTR1D, ADRB2, HTR1F, HTR3B

Column: 41398_2023_2418_MOESM4_ESM.xlsx-GABA-GLU_Dataset-GeneSymbol
Caption: hemisphere was sub-dissected to obtain blocks averaging 500 µg containing lateral BA10 (Supplementary Fig. **S3**)  Table S3
Genes (95): GABRA6, GRM7, ABAT, CACNA1B, RPLP0, S100B, ADCY7, HMBS, DLG4, UBC, GABBR2, GABRB1, CACNA1A, SNCA, TFRC, GABRE, GRIN2A, GRM2, GNAQ, GABBR1, GRM5, SLC6A13, GJA1, GFAP, GABRR2, GABRG2, GRIA3, GRIA2, TBP, GRIK2, P2RX7, GRIK4, GRM3, ITPR1, GABRG3, SLC6A12, IPO8, CALB1, B2M, SHANK2, GRIA1, BDNF, SLC1A6, GRM4, SLC32A1, NSF, HPRT1, GRIK5, GABRR1, GABRA4, GRIN1, GRIN2B, ADORA1, PVALB, SLC17A8, GRM6, CDK5R1, SLC38A1, SLC1A3, GRM1, SLC17A7, GRIA4, ADORA2A, SLC17A6, AQP4, GNAI1, GLUL, SLC1A2, PHGDH, ALDH5A1, GAD1, MAPK1, SLC6A11, GABRA5, GABRD, SLC1A1, GUSB, GLS, SLC6A1, HOMER2, SST, GPHN, GRM8, SLC7A11, GABRB3, GABRA2, SRR, GRIK1, HOMER1, GABRA1, GRIN2C, ACTB, PGK1, GABRG1, GABRQ

Column: 41398_2023_2418_MOESM4_ESM.xlsx-DA-5HT_Dataset-GeneSymbol
Caption: hemisphere was sub-dissected to obtain blocks averaging 500 µg containing lateral BA10 (Supplementary Fig. **S3**)  Table S3
Genes (48): GADD45A, SLC18A1, DRD1, HTR7, DBH, RAB7A, HTR2A, CASC3, REEP5, DRD3, HTR1A, ADRB1, B2M, HPRT1, SLC6A4, DRD2, HTR5A, SLC18A2, DDC, IPO8, GUSB, DRD5, HTR1D, SLC6A3, TH, MAOA, HTR2B, GPI, EMC7, MAOB, YWHAZ, PSMC4, DRD4, HTR1B, HTR1E, ADRB2, TFRC, COMT, GAPDH, PUM1, HTR3B, HTR3A, HTR2C, HTR4, HTR6, PPIA, HTR1F, POLR2A
